Paper: PMC11050216
Source: Rummagene, which extracts columns of genes from supplementary tables. Genes are given as human symbols even where the study used another organism, and not in the table's order.

Column: ijms-25-04190.nxml-Table_1-Gene_Name
Genes (10): SLC26A4, SLC26A1, SLC26A3, SLC26A8, SLC26A9, SLC26A2, SLC26A11, SLC26A7, SLC26A6, SLC26A5
